Paper: PMC12046045
Gene lists read by software from the paper's tables and supplementary files (Rummagene). Names were converted to human gene symbols, whatever the organism studied; row order is not kept.

Column: 12276_2025_1428_MOESM1_ESM.pdf-6-Unnamed_2
Genes (9): CDH23, EYA1, LMX1A, MYO15A, MYO7A, OTOA, OTOF, OTOG, TECTA

Column: 12276_2025_1428_MOESM1_ESM.pdf-11-Gene
Genes (5): CDH23, COL4A4, MYO6, OTOF, WHRN

Column: 12276_2025_1428_MOESM1_ESM.pdf-13-Unnamed_2
Genes (8): ATP7B, BRCA2, BTD, DES, MSH2, MUTYH, TP53, TTN
